Paper: PMC11195603 (part 1 of 5)
Gene lists read by software from the paper's tables and supplementary files (Rummagene). Names were converted to human gene symbols, whatever the organism studied; row order is not kept.

Column: jamapsychiatry-e241429-s002.xlsx-eT9_DT_Instruments-eTable_9_Drug_target_exposure_instruments_for_smoking; jamapsychiatry-e241429-s002.xlsx-eT38_Protein_cis-instrument_MR-eTable_38_Cis-instrument_Mendelian_randomizaion_screen_of_1_901_cortical_proteins_on_lifetime_smoking_behavior
Genes (1898): AACS AAK1 AAMDC AARS1 AARS2 ABAT ABCA5 ABCA8 ABCB8 ABCB9 ABCC8 ABCD3 ABCF3 ABCG2 ABHD10 ABHD11 ABHD12 ABHD6 ABLIM1 ABLIM3 ACAA1 ACAA2 ACADM ACADS ACADSB ACADVL ACAN ACAP2 ACAT2 ACE ACOT1 ACOT11 ACOT13 ACOT2 ACOT4 ACOT7 ACOT8 ACOX2 ACOX3 ACP1 ACP6 ACSF2 ACSF3 ACSL1 ACSL6 ACSS1 ACSS3 ACTN1 ACTN2 ACTR1B ACTR3B ACY3 ACYP1 ADA ADAM10 ADAR ADCK1 ADCY3 ADCY9 ADD1 ADD2 ADD3 ADH5 ADHFE1 ADI1 ADIRF ADK ADO ADPGK ADPRHL1 ADSL ADSS1 ADSS2 AFDN AGL AGPAT3 AGPAT4 AGRN AGT AHNAK2 AHSA1 AHSG AIF1L AIFM3 AK3 AK4 AK5 AKAP10 AKAP12 AKAP19 AKR1A1 AKR1B1 AKR1C1 AKR1C3 AKR7A2 AKR7A3 AKT3 ALCAM ALDH16A1 ALDH18A1 ALDH1A3 ALDH1B1 ALDH2 ALDH3A2 ALDH4A1 ALDH5A1 ALDH6A1 ALDH7A1 ALDH9A1 ALG1 ALG11 ALG2 ALKBH4 ALKBH7 ALPL AMACR AMPD2 AMPD3 AMPH AMZ2 ANKMY2 ANKRD16 ANKRD29 ANKRD45 ANO5 ANO6 ANXA11 ANXA2 ANXA3 ANXA4 ANXA5 ANXA6 AP1G1 AP2A2 AP3D1 AP4E1 AP5M1 APIP APMAP APOL2 APPL1 APPL2 APRT ARB2A ARFGEF2 ARHGAP1 ARHGAP12 ARHGAP21 ARHGAP25 ARHGAP39 ARHGAP44 ARHGEF12 ARHGEF25 ARHGEF37 ARL2 ARL3 ARL6 ARL6IP5 ARMC10 ARPIN ARSA ARSB ART3 ARVCF AS3MT ASAH1 ASAP1 ASAP2 ASAP3 ASL ASNS ASPA ASPH ASPHD1 ASRGL1 ASS1 ATAD1 ATE1 ATG4B ATG7 ATIC ATL3 ATOX1 ATP13A1 ATP13A2 ATP1B3 ATP23 ATP5PO ATP8A1 ATP8A2 ATXN3 AUH AVEN AVL9 B3GAT3 B3GLCT B4GAT1 BAALC BAG3 BAG5 BAIAP3 BBOX1 BBS9 BCAN BCAS1 BCAT1 BCL2L13 BCR BCS1L BDH1 BDH2 BHMT BID BIN1 BKGD BLMH BLOC1S2 BLTP1 BLTP3A BLVRA BNIP1 BNIP3 BOLA1 BORCS5 BORCS7 BPHL BPNT1 BRSK1 BTN2A1 BTN2A2 BTN3A3 C11orf96 C15orf40 C19orf53 C1QBP C2CD2 C2CD2L C2orf69 C2orf72 C2orf76 C3orf18 CA4 CA8 CAB39L CACNA2D1 CACNA2D2 CACNA2D3 CACNB3 CADPS CADPS2 CALCOCO1 CALU CAMK1G CAMKK1 CAMKK2 CAMLG CAND1 CAND2 CANX CAP2 CAPG CAPN2 CAPN5 CARHSP1 CARM1 CARMIL1 CARS2 CASP1 CASP9 CAST CAT CBR1 CBR3 CBR4 CBS CCDC124 CCDC127 CCDC25 CCDC32 CCDC6 CCDC85A CCDC88A CCDC90B CCDC91 CCDC92 CCDC93 CCP110 CCS CCT6B CCZ1B CD109 CD14 CD151 CD200 CD274 CD2AP CD38 CD55 CD82 CDA CDC37L1 CDC42BPA CDC42BPB CDH13 CDH6 CDH9 CDK18 CDS2 CENPV CEP41 CERS1 CERS4 CES1 CFH CFHR1 CFL1 CFL2 CHCHD2 CHCHD6 CHD1L CHGB CHL1 CHMP1A CHMP3 CHMP4A CHMP7 CHN1 CHORDC1 CISD1 CISD2 CLASP1 CLASP2 CLCC1 CLCN3 CLGN CLIP2 CLYBL CMBL CMC2 CMPK1 CNDP1 CNDP2 CNN2 CNN3 CNNM1 CNNM2 CNOT12 CNPY2 CNPY4 CNRIP1 CNTN2 CNTN5 COA1 COA6 COA7 COG7 COL18A1 COLGALT2 COMT COMTD1 COPS7B COQ3 COQ5 COQ6 COQ7 COQ9 CORO1C CORO2A CORO7 COTL1 COX11 COX15 COX20 CPE CPLX1 CPM CPNE1 CPNE2 CPNE3 CPNE4 CPNE7 CPNE8 CPOX CPS1 CPT1A CPT1C CPT2 CPVL CRABP1 CRACDL CRAT CRELD2 CRK CRLF3 CRPPA CRTAC1 CRYAB CRYL1 CRYM CRYZ CSDC2 CSE1L CSRP2 CSTB CTBS CTNNAL1 CTNND1 CTPS1 CTSB CTSC CTSH CTSZ CUL9 CWC27 CWF19L1 CXADR CYB561 CYB5R1 CYB5R3 CYBC1 CYBRD1 CYP4F11 CYP4X1 CYP7B1 CYSTM1 CZIB D2HGDH DAAM1 DAGLB DARS2 DBN1 DBNL DBT DCAF6 DCAKD DCC DCK DCPH1 DCPS DCUN1D2 DCXR DDAH1 DDAH2 DDHD1 DDI2 DDT DDTL DDX18 DDX5 DECR1 DECR2 DENND4C DEPDC5 DEPTOR DGKA DGKB DGKE DGKG DGKQ DGLUCY DGUOK DHODH DHRS1 DHRS4 DHRS4L2 DHRS7 DHRS7B DHTKD1 DHX36 DIABLO DIAPH1 DIP2A DIP2B DIS3L2 DISP2 DLD DLG1 DLGAP2 DMAC2L DNAJA4 DNAJB1 DNAJB4 DNAJC11 DNAJC13 DNAJC30 DNAJC8 DNAL1 DNM1 DNM3 DNPH1 DOC2A DOCK4 DOCK5 DOCK7 DOCK9 DPCD DPH1 DPP10 DPP3 DPP6 DPP7 DPY19L1 DPYSL4 DPYSL5 DTYMK DUSP23 DUSP3 DUT DYSF EARS2 ECH1 ECHDC1 ECHS1 ECI1 ECI2 ECM1 EEF1AKMT1 EEF1E1 EEFSEC EFEMP1 EFHD2 EFL1 EFNA3 EFNB3 EFR3A EGFR EHD1 EHD3 EHD4 EIF2A EIF2AK4 EIF2B3 EIF6 ELAC2 ELAPOR1 ELMOD1 ELP1 ELP2 ELP3 EMB EMC1 EMILIN2 EML1 EML2 EML4 ENDOD1 ENDOG ENOPH1 ENPP4 ENPP6 ENTPD2 ENTPD3 EOGT EPB41 EPB41L2 EPDR1 EPHB2 EPHX1 EPHX2 EPM2A EPRS1 EPS8L2 ERAP1 ERAP2 ERC1 ERC2 ERGIC1 ERICH3 ERICH5 ERLEC1 ERLIN1 ERO1A ESD ESYT2 ETFA ETFB ETFDH ETHE1 ETNPPL EVI5L EXOC6 EXOC6B EXOG F13A1 F3 FAAH FABP1 FABP3 FABP6 FAH FAHD1 FAHD2B FAIM FAIM2 FAM107B FAM114A2 FAM120B FAM131B FAM162B FAM171A1 FAM177A1 FAM185A FAM221A FAM234A FAM91A1 FARP1 FARP2 FARS2 FARSB FAS FASTKD4 FASTKD5 FBLL1 FBLN7 FBP1 FBXL18 FBXO2 FBXO6 FDPS FDX2 FDXR FECH FER FGD4 FGF1 FGGY FHIP2B FKBP1A FKBP5 FLCN FLNB FLNC FLOT2 FMNL2 FN3K FN3KRP FNBP1 FNDC3A FOCAD FOLH1 FOXRED1 FPGT FRRS1L FSCN1 FSD1 FSD1L FTO FTSJ3 FUCA2 FXN GAA GABRB1 GAK GALC GALK1 GALK2 GALM GALT GAMT GANAB GARS1 GART GAS7 GATD3 GBA2 GC GCA GCAT GCC2 GCDH GCSH GDA GDAP1 GDE1 GDI2 GDPD1 GDPGP1 GFER GFM1 GFM2 GFPT1 GFRA1 GFUS GGA3 GGCT GGH GGPS1 GGT5 GIMAP4 GIPC1 GIT2 GLB1 GLIPR2 GLO1 GLOD4 GLRX GLRX3 GLRX5 GLS GLS2 GLTP GLUD1 GM2A GMFB GMPPB GMPR GNA12 GNA13 GNAQ GNAZ GNB1L GNG12 GNG8 GNPAT GNPDA1 GOLGA3 GOPC GOT2 GPC5 GPD1L GPN2 GPNMB GPRIN3 GPSM1 GPT GPX1 GPX4 GRAMD2B GRHPR GRID1 GRK5 GSDME GSKIP GSN GSPT1 GSS GSTM1 GSTM2 GSTM3 GSTM4 GSTM5 GSTO1 GSTP1 GSTT2 GSTT2B GSTZ1 GTPBP10 GUF1 GUK1 GYG1 GYS1 H1-0 H1-2 H1-3 H6PD HAAO HACD2 HACL1 HACL2 HADH HAGH HARS1 HARS2 HBG1 HBG2 HBS1L HCLS1 HDDC2 HDDC3 HDGF HDHD2 HDHD3 HDHD5 HEBP1 HEBP2 HEMK2 HEXA HEXB HGH1 HHATL HIBADH HIBCH HID1 HIF1AN HINT1 HINT2 HINT3 HIP1R HLA-B HLA-DRB1 HLA-G HLCS HMBS HMGCL HMGCLL1 HMGN1 HNMT HOGA1 HOMER1 HOMER2 HOOK1 HP HPCA HPCAL4 HRAS HRG HSCB HSD17B11 HSD17B12 HSD17B4 HSDL2 HSP90B1 HSPA12A HSPA1L HSPA4L HSPG2 HTATIP2 HTT HYI IAH1 IARS2 IBA57 ICA1 ICA1L ICAM1 IDH1 IDH2 IDH3A IDNK IDUA IFI30 IFIT2 IFIT5 IFT27 IGF2R IGFBP7 IGLON5 IGSF21 IMMT IMPA1 INA INPP4A INPP5A INPP5E IQCB1 IQGAP1 IQSEC1 IQSEC3 IRAG1 ISCA2 ISCU ISLR2 ISOC1 ISOC2 IST1 ISYNA1 ITGA2 ITGA6 ITGAM ITGB2 ITM2C ITPA ITPR1 IVD JAKMIP1 JAM2 JMJD7 JPH1 KALRN KANK2 KANK3 KARS1 KATNAL1 KBTBD3 KCNJ9 KCNN3 KCNQ2 KCTD21 KCTD8 KHK KIAA0513 KIAA1549 KIF21B KIF3A KIFBP KYAT1 KYAT3 L2HGDH L3HYPDH LACTB LACTB2 LAMA1 LANCL1 LANCL2 LARS1 LARS2 LBP LCLAT1 LCMT1 LDAH LDHA LDHD LEMD2 LETMD1 LGALS1 LGALS3 LGALS8 LHPP LIAS LIG3 LIME1 LIMK1 LIMS1 LIN7B LIPA LLGL1 LMAN1 LMBRD1 LMBRD2 LMCD1 LMNB1 LMO7 LMOD1 LNPEP LNPK LONP1 LPCAT1 LPCAT2 LPIN1 LRIG1 LRP1B LRP4 LRPAP1 LRPPRC LRRC20 LRRC40 LRRC57 LRRC8A LRRC8C LRRFIP1 LSM6 LSP1 LSS LUZP1 LXN LY6H LYN LYPLAL1 LYRM2 LYRM4 LYRM9 LYSMD1 LYSMD2 LYZ LZTFL1 MACF1 MACROD2 MACROH2A2 MADD MAN2B2 MAN2C1 MANF MAP1S MAP2K1 MAP2K2 MAP4 MAPK10 MAPK3 MAPRE1 MBLAC1 MBLAC2 MCC MCCC1 MCEE MCF2L MCTP1 MCUR1 MDH2 MDP1 ME1 ME2 ME3 MEAK7 MECR MEGF9 MELTF MERTK MESD MFF MFSD11 MFSD6 MGARP MGLL MGMT MGST1 MGST2 MIA2 MIA3 MICAL1 MICAL3 MICU1 MIF MIMS2 MIPEP MISO1 MIX23 MKRN1 MKRN2 MLC1 MLEC MLF1 MLIP MLYCD MMAA MMAB MMS19 MMUT MNDA MOBP MOCS1 MOCS2 MOGS MOXD1 MPI MPP3 MPP7 MPRIP MPZ MPZL1 MRAS MRE11 MRGPRF MRI1 MRM3 MRPL1 MRPL10 MRPL54 MRPL9 MRPS27 MRPS31 MRS2 MSMO1 MSRA MSTO1 MTAP MTARC1 MTARC2 MTCL3 MTERF4 MTHFD1 MTHFR MTMR6 MTPAP MTRF1L MTRR MTSS2 MTX3 MVD MVK MX1 MXRA7 MYDGF MYH10 MYH14 MYH9 MYO1B MYO1D MYO5A MYO6 MYOF MYOM2 MYORG NAA80 NAAA NADK2 NAGA NAGK NANS NAP1L4 NAPA NAPB NAPRT NARS2 NASP NAXD NAXE NCAM1 NCAN NCEH1 NCK1 NCOA7 NDRG1 NDRG4 NDUFA6 NDUFAF1 NDUFAF2 NDUFAF5 NDUFAF7 NDUFB9 NDUFV3 NECAB1 NECAB2 NEK1 NEK4 NENF NEU3 NFU1 NFXL1 NGEF NHERF2 NHLRC2 NID2 NIF3L1 NINJ2 NIPSNAP1 NIPSNAP2 NIPSNAP3A NIPSNAP3B NIT1 NIT2 NKIRAS1 NLN NLRX1 NME1 NME1-NME2 NME7 NMNAT3 NMRAL1 NMRK1 NMT1 NNT NOLC1 NOP56 NOP9 NOPCHAP1 NPEPPS NPM2 NQO1 NQO2 NRCAM NRDC NRIP2 NSF NSUN2 NSUN4 NT5C1A NT5C2 NT5C3A NT5C3B NT5DC2 NT5DC3 NT5E NTM NTPCR NUAK1 NUB1 NUBP2 NUBPL NUDC NUDCD1 NUDCD2 NUDCD3 NUDT12 NUDT14 NUDT16 NUDT19 NUDT2 NUDT3 NUDT5 NUDT6 NUMA1 NUMB NUP210 NUP93 NXN OAS1 ODR4 OGFOD2 OGFR OLA1 OMG OPA1 OPA3 OPALIN OPLAH OSBP2 OSBPL11 OSBPL2 OSBPL8 OSCP1 OSGEP OTUD7A OXNAD1 OXR1 OXSR1 P2RX7 P4HB PACS1 PACSIN2 PACSIN3 PAG1 PAICS PAK1 PALD1 PALS2 PANK2 PANK4 PANX1 PAPLN PARL PAWR PBLD PBXIP1 PC PCBD1 PCK2 PCM1 PCMT1 PCNT PCP4 PCP4L1 PCYOX1 PCYOX1L PCYT1A PDCD6IP PDE1A PDE1B PDE1C PDE2A PDE4B PDE4C PDF PDHB PDHX PDIA3 PDIA4 PDK1 PDK2 PDLIM2 PDLIM3 PDLIM4 PDLIM5 PDXK PEAK1 PEBP1 PEF1 PELO PEPD PEX5L PEX6 PFAS PFKL PFKM PFKP PGAM2 PGD PGGT1B PGM1 PGM2 PGM2L1 PGM3 PGP PGS1 PHGDH PHLDA3 PHLDB1 PHYHD1 PHYHIP PI16 PICK1 PIGBOS1 PIK3CD PIP4K2A PIP4K2C PIP5KL1 PISD PITPNB PITPNC1 PITRM1 PLA2G4C PLCB1 PLCB3 PLCD1 PLCD3 PLCG1 PLCH2 PLCL1 PLCXD3 PLD1 PLD2 PLEC PLEKHA1 PLEKHA2 PLEKHA5 PLEKHA6 PLEKHB1 PLEKHM2 PLGRKT PLIN3 PLIN4 PLPP3 PLPP6 PLS1 PLSCR1 PLSCR4 PLXNA1 PLXNA2 PLXND1 PMM2 PMPCB PMVK PNKD PNMA2 PNMA8B PNP PNPLA7 PNPO PNPT1 POGLUT1 POGLUT3 POMGNT2 PON1 PON2 PON3 POR PPA1 PPA2 PPAT PPFIA2 PPFIA4 PPFIBP1 PPID PPIE PPIF PPIH PPIL1 PPIL3 PPIP5K2 PPM1F PPM1K PPOX PPP1R12C PPP1R14C PPP1R16A PPP2R2A PPP2R5A PPP2R5B PPP2R5C PPP3CC PPTC7 PRDX1 PRDX3 PRDX5 PREP PREX1 PRKAR2A PRKAR2B PRKCA PRKCB PRKCD PRKG1 PRKN PRORP PRTFDC1 PRXL2B PSAT1 PSEN1 PSMB4 PSMB9 PSMD5 PSMD9 PSMF1 PSMG1 PSPH PTER PTGFRN PTGR1 PTGR2 PTGR3 PTK2B PTMS PTPA PTPN1 PTPRN2 PVR PXK PYCR3 PYGB PYGM QDPR QNG1 QPCT QPRT QRSL1 QTMAN RAB15 RAB18 RAB23 RAB24 RAB27B RAB29 RAB37 RAB3B RAB3C RAB3D RAB3GAP2 RAB4B RAB5A RAB5C RAB7A RAB8B RABEP1 RABGGTA RALB RALY RAP1GAP RAPGEF2 RAPH1 RARS1 RASA2 RASAL1 RASGRF1 RASGRP1 RBBP9 RBMXL1 RBP1 RBP7 RCHY1 RCN1 RCN2 RCSD1 RDH11 RDH13 RDX RECQL REEP6 RELCH RELL1 REPS1 RETREG2 RETSAT REXO2 RFK RFT1 RFTN1 RGMA RGS12 RGS14 RGS6 RHBDF2 RHOT2 RHPN2 RIC8A RIDA RIGI RIMOC1 RIN1 RINT1 RIOX2 RIPK2 RIT2 RLBP1 RLIG1 RMC1 RMDN1 RMDN2 RMDN3 RMND1 RNASET2 RNF141 RNH1 RNPEP ROBO1 ROCK2 RPA1 RPA2 RPAP1 RPE RPH3A RPL13 RRAS RRAS2 RRM1 RRM2B RSU1 RTCA RTF2 RTN1 RTN4 RUFY1 RUVBL1 RWDD1 RYR2 S100A1 S100A13 S100A4 S100B SAMD4A SAMM50 SARDH SARM1 SARS1 SARS2 SART3 SAT2 SBF1 SBF2 SCAI SCAMP1 SCAMP5 SCCPDH SCFD1 SCG2 SCGN SCIN SCLY SCN4B SCP2 SCRG1 SCRIB SCRN1 SCRN2 SCRN3 SDC4 SDHA SDHAF4 SDR39U1 SEC14L2 SEC14L3 SEC23A SEC23B SEC23IP SEC24C SELENBP1 SEMA4D SENP8 SEPTIN3 SEPTIN4 SEPTIN9 SERAC1 SERGEF SERPINB1 SERPINB8 SERPINB9 SERPINF1 SESTD1 SFXN3 SFXN4 SFXN5 SGIP1 SGTB SH3BGRL2 SH3GL2 SH3PXD2B SHD SHMT1 SHPK SIDT1 SIK3 SIRAL1 SIRPA SIRT3 SIRT5 SKIC2 SLC13A5 SLC14A1 SLC15A2 SLC16A1 SLC16A7 SLC17A6 SLC1A1 SLC1A4 SLC20A2 SLC22A23 SLC24A2 SLC25A12 SLC25A13 SLC25A15 SLC25A19 SLC25A22 SLC25A24 SLC25A27 SLC25A29 SLC25A40 SLC27A2 SLC2A11 SLC2A13 SLC2A5 SLC2A8 SLC30A9 SLC33A1 SLC39A12 SLC39A6 SLC41A3 SLC44A2 SLC4A8 SLC5A6 SLC6A11 SLC6A17 SLC6A7 SLC7A11 SLC7A2 SLC7A5 SLC7A6 SLC7A8 SLK SMCR8 SMG6 SMIM12 SMIM8 SMPD3 SMYD5 SNAP47 SNAP91 SNCG SND1 SNF8 SNPH SNTB1 SNX1 SNX15 SNX19 SNX25 SNX27 SNX30 SNX32 SNX6 SOD3 SORBS1 SORBS2 SORBS3 SORCS2 SORD SPAG7 SPARCL1 SPATA20 SPR SPRYD4 SPTB SQOR SRA1 SRGAP3 SRI SRPRB SRR SRSF9 SRXN1 SSBP1 SSH1 SSH2 SSTR2 STAM2 STARD5 STAT6 STAU1 STBD1 STIM1 STING1 STK10 STK24 STK32C STK39 STMN4 STON2 STUM STX17 STX1A STX2 STX4 STX6 STX7 STXBP5 STXBP6 SUCLG1 SUCLG2 SULT1A1 SULT1A2 SULT4A1 SUMF2 SUN2 SURF1 SUSD2 SUSD5 SV2C SVIP SWAP70 SYN2 SYN3 SYNE1 SYNJ1 SYNJ2 SYNM SYNPO2 SYNPR SYT1 TAGLN3 TAMM41 TANGO2 TAPBPL TARS3 TATDN3 TAX1BP1 TAX1BP3 TBC1D1 TBC1D10A TBC1D13 TBC1D17 TBC1D4 TBC1D5 TBC1D9B TBCA TBCD TCP11L1 TDRD7 TDRKH TECPR1 TECPR2 TENM4 TERF2IP TESC TEX264 TFAM TFB1M TFG TGM2 TGOLN2 THBS4 THEM4 THEMIS THG1L THNSL1 THNSL2 THOP1 THRAP3 THSD7A THTPA THUMPD1 THUMPD3 TIMM13 TIMM21 TIMM44 TIMM50 TIMM9 TIPRL TKT TLN2 TMA16 TMA7 TMCC2 TMED5 TMED8 TMEM120A TMEM120B TMEM132E TMEM160 TMEM163 TMEM230 TMEM245 TMEM25 TMEM33 TMEM43 TMEM51 TMEM65 TMEM70 TMOD3 TMX3 TMX4 TNC TNS3 TOM1 TOM1L2 TOMM34 TOMM70 TOR1A TOR1AIP1 TOR1AIP2 TOR1B TP53I3 TPBG TPD52 TPD52L1 TPD52L2 TPI1 TPMT TPP1 TPP2 TPPP3 TPRG1L TRAF3 TRAP1 TRAPPC4 TRAPPC5 TREX1 TRIM2 TRIM25 TRIM65 TRMT61B TRNT1 TRPM3 TRPV2 TRUB1 TSEN15 TSFM TSLIG3C TSPAN15 TSPAN2 TSPAN8 TSPO TST TSTD1 TTC19 TTC38 TTC5 TTLL12 TTYH3 TUB TUBA8 TXN TXNDC17 TXNDC5 TXNL4A TXNRD1 TYK2 TYMP TYW5 UAP1L1 UBA2 UBAP2 UBASH3B UBE2O UBE3B UBE3C UBQLN4 UBXN2B UCHL3 UFL1 UGGT1 ULK3 UMPS UNC13C UNC45A UPF2 UPF3A UQCC6 UQCR10 UROS USP14 USP15 USP47 USP7 VAC14 VAMP1 VAMP5 VAPB VASN VAT1 VAT1L VCAN VIPAS39 VKORC1 VPS13A VPS13C VPS33B VPS36 VPS4A VTA1 VWA5A VWA5B2 VWA7 VWA8 WARS1 WARS2 WASHC2C WASHC4 WBP2 WDFY1 WDR17 WDR37 WDR41 WDR6 WDR81 WDSUB1 WFS1 WIPF1 WIPF3 WIPI1 WIPI2 WWOX XPNPEP1 XYLB YARS2 YEATS4 YOD1 YWHAH ZC2HC1A ZC3HAV1 ZMPSTE24 ZZEF1

Column: jamapsychiatry-e241429-s002.xlsx-eT9_DT_Instruments-Unnamed_1
Genes (1887): AACS AAK1 AAMDC AARS1 AARS2 ABAT ABCA5 ABCA8 ABCB8 ABCB9 ABCC8 ABCD3 ABCF3 ABCG2 ABHD10 ABHD11 ABHD12 ABHD6 ABLIM1 ABLIM3 ACAA1 ACAA2 ACADM ACADS ACADSB ACADVL ACAN ACAP2 ACAT2 ACE ACOT1 ACOT11 ACOT13 ACOT2 ACOT4 ACOT7 ACOT8 ACOX2 ACOX3 ACP1 ACP6 ACSF2 ACSF3 ACSL1 ACSL6 ACSS1 ACSS3 ACTN1 ACTN2 ACTR1B ACTR3B ACY3 ACYP1 ADA ADAM10 ADAR ADCK1 ADCY3 ADCY9 ADD1 ADD2 ADD3 ADH5 ADHFE1 ADI1 ADIRF ADK ADO ADPGK ADPRHL1 ADSL ADSS1 ADSS2 AFDN AGL AGPAT3 AGPAT4 AGRN AGT AHNAK2 AHSA1 AHSG AIF1L AIFM3 AK3 AK4 AK5 AKAP10 AKAP12 AKAP19 AKR1A1 AKR1B1 AKR1C1 AKR1C3 AKR7A2 AKR7A3 AKT3 ALCAM ALDH16A1 ALDH18A1 ALDH1A3 ALDH1B1 ALDH2 ALDH3A2 ALDH4A1 ALDH5A1 ALDH6A1 ALDH7A1 ALDH9A1 ALG1 ALG11 ALG2 ALKBH4 ALKBH7 ALPL AMACR AMPD2 AMPD3 AMPH AMZ2 ANKMY2 ANKRD16 ANKRD29 ANKRD45 ANO5 ANO6 ANXA11 ANXA2 ANXA3 ANXA4 ANXA5 ANXA6 AP1G1 AP2A2 AP3D1 AP4E1 AP5M1 APIP APMAP APOL2 APPL1 APPL2 APRT ARB2A ARFGEF2 ARHGAP1 ARHGAP12 ARHGAP21 ARHGAP25 ARHGAP39 ARHGAP44 ARHGEF12 ARHGEF25 ARHGEF37 ARL2 ARL3 ARL6 ARL6IP5 ARMC10 ARSA ARSB ART3 ARVCF AS3MT ASAH1 ASAP1 ASAP2 ASAP3 ASL ASNS ASPA ASPH ASPHD1 ASRGL1 ASS1 ATAD1 ATE1 ATG4B ATG7 ATIC ATL3 ATOX1 ATP13A1 ATP13A2 ATP1B3 ATP23 ATP5PO ATP8A1 ATP8A2 ATXN3 AUH AVEN AVL9 B3GAT3 B3GLCT BAALC BAG3 BAG5 BAIAP3 BBOX1 BBS9 BCAN BCAS1 BCAT1 BCL2L13 BCR BCS1L BDH1 BDH2 BHMT BID BIN1 BKGD BLMH BLOC1S2 BLTP1 BLTP3A BLVRA BNIP1 BNIP3 BOLA1 BORCS5 BORCS7 BPHL BPNT1 BRSK1 BTN2A1 BTN2A2 BTN3A3 C11orf96 C15orf40 C19orf53 C1QBP C2CD2 C2CD2L C2orf69 C2orf72 C2orf76 C3orf18 CA4 CA8 CAB39L CACNA2D1 CACNA2D2 CACNA2D3 CACNB3 CADPS CADPS2 CALCOCO1 CALU CAMK1G CAMKK1 CAMKK2 CAMLG CAND1 CAND2 CANX CAP2 CAPG CAPN2 CAPN5 CARHSP1 CARM1 CARMIL1 CARS2 CASP1 CASP9 CAST CAT CBR1 CBR3 CBR4 CBS CCDC124 CCDC127 CCDC25 CCDC32 CCDC6 CCDC85A CCDC88A CCDC90B CCDC91 CCDC92 CCDC93 CCP110 CCS CCT6B CCZ1B CD109 CD14 CD151 CD200 CD274 CD2AP CD38 CD55 CD82 CDA CDC37L1 CDC42BPA CDC42BPB CDH13 CDH6 CDH9 CDK18 CDS2 CENPV CEP41 CERS1 CERS4 CES1 CFH CFHR1 CFL1 CFL2 CHCHD2 CHCHD6 CHD1L CHGB CHL1 CHMP1A CHMP3 CHMP4A CHMP7 CHN1 CHORDC1 CISD1 CISD2 CLASP1 CLASP2 CLCC1 CLCN3 CLGN CLIP2 CLYBL CMBL CMC2 CMPK1 CNDP1 CNDP2 CNN2 CNN3 CNNM1 CNNM2 CNOT12 CNPY2 CNPY4 CNRIP1 CNTN2 CNTN5 COA1 COA6 COA7 COG7 COL18A1 COLGALT2 COMT COMTD1 COPS7B COQ3 COQ5 COQ6 COQ7 COQ9 CORO1C CORO2A CORO7 COTL1 COX11 COX15 COX20 CPE CPLX1 CPM CPNE1 CPNE2 CPNE3 CPNE4 CPNE7 CPNE8 CPOX CPS1 CPT1A CPT1C CPT2 CPVL CRABP1 CRACDL CRAT CRELD2 CRK CRLF3 CRPPA CRTAC1 CRYAB CRYL1 CRYM CRYZ CSDC2 CSE1L CSRP2 CSTB CTBS CTNNAL1 CTNND1 CTPS1 CTSB CTSC CTSH CTSZ CUL9 CWC27 CWF19L1 CXADR CYB561 CYB5R1 CYB5R3 CYBC1 CYBRD1 CYP4F11 CYP4X1 CYP7B1 CYSTM1 CZIB D2HGDH DAAM1 DAGLB DARS2 DBN1 DBNL DBT DCAF6 DCAKD DCC DCK DCPH1 DCPS DCUN1D2 DCXR DDAH1 DDAH2 DDHD1 DDI2 DDT DDTL DDX18 DDX5 DECR1 DECR2 DENND4C DEPDC5 DEPTOR DGKA DGKB DGKE DGKG DGKQ DGLUCY DGUOK DHODH DHRS1 DHRS4 DHRS4L2 DHRS7 DHRS7B DHTKD1 DHX36 DIABLO DIAPH1 DIP2A DIP2B DIS3L2 DISP2 DLD DLG1 DLGAP2 DMAC2L DNAJA4 DNAJB1 DNAJB4 DNAJC11 DNAJC13 DNAJC30 DNAJC8 DNAL1 DNM1 DNM3 DNPH1 DOC2A DOCK4 DOCK5 DOCK7 DOCK9 DPCD DPH1 DPP10 DPP3 DPP6 DPP7 DPY19L1 DPYSL4 DPYSL5 DTYMK DUSP23 DUSP3 DUT DYSF EARS2 ECH1 ECHDC1 ECHS1 ECI1 ECI2 ECM1 EEF1AKMT1 EEF1E1 EEFSEC EFEMP1 EFHD2 EFNA3 EFNB3 EFR3A EGFR EHD1 EHD3 EHD4 EIF2A EIF2AK4 EIF2B3 EIF6 ELAC2 ELAPOR1 ELMOD1 ELP1 ELP2 ELP3 EMB EMC1 EMILIN2 EML1 EML2 EML4 ENDOD1 ENDOG ENOPH1 ENPP4 ENPP6 ENTPD2 ENTPD3 EOGT EPB41 EPB41L2 EPDR1 EPHB2 EPHX1 EPHX2 EPM2A EPRS1 EPS8L2 ERAP1 ERAP2 ERC1 ERC2 ERGIC1 ERICH3 ERICH5 ERLEC1 ERLIN1 ERO1A ESD ESYT2 ETFA ETFB ETFDH ETHE1 ETNPPL EVI5L EXOC6 EXOC6B EXOG F13A1 F3 FAAH FABP1 FABP3 FABP6 FAH FAHD1 FAHD2B FAIM FAIM2 FAM107B FAM114A2 FAM120B FAM131B FAM162B FAM171A1 FAM177A1 FAM185A FAM221A FAM234A FAM47E-STBD1 FAM91A1 FARP1 FARP2 FARS2 FARSB FAS FASTKD4 FASTKD5 FBLL1 FBLN7 FBP1 FBXL18 FBXO2 FBXO6 FDPS FDX2 FDXR FECH FER FGD4 FGF1 FGGY FHIP2B FKBP1A FKBP5 FLCN FLNB FLNC FLOT2 FMNL2 FN3K FN3KRP FNBP1 FNDC3A FOCAD FOLH1 FOXRED1 FPGT FRRS1L FSCN1 FSD1 FSD1L FTO FTSJ3 FUCA2 FXN GAA GABRB1 GAK GALC GALK1 GALK2 GALM GALT GAMT GANAB GART GAS7 GATD3 GBA2 GC GCA GCAT GCC2 GCDH GCSH GDA GDAP1 GDE1 GDI2 GDPD1 GDPGP1 GFER GFM1 GFM2 GFPT1 GFRA1 GFUS GGA3 GGCT GGH GGPS1 GGT5 GIMAP4 GIPC1 GIT2 GLB1 GLIPR2 GLO1 GLOD4 GLRX GLRX3 GLRX5 GLS GLS2 GLTP GLUD1 GM2A GMFB GMPPB GMPR GNA12 GNA13 GNAQ GNAZ GNB1L GNG12 GNG8 GNPAT GNPDA1 GOLGA3 GOPC GOT2 GPC5 GPD1L GPN2 GPNMB GPRIN3 GPSM1 GPT GPX1 GPX4 GRAMD2B GRHPR GRID1 GRK5 GSDME GSKIP GSN GSPT1 GSS GSTM1 GSTM2 GSTM3 GSTM4 GSTM5 GSTO1 GSTP1 GSTT2 GSTT2B GSTZ1 GTPBP10 GUF1 GUK1 GYG1 GYS1 H1-0 H1-2 H1-3 H6PD HAAO HACD2 HACL1 HACL2 HADH HAGH HARS1 HARS2 HBG1 HBG2 HBS1L HCLS1 HDDC2 HDDC3 HDGF HDHD2 HDHD3 HDHD5 HEBP1 HEBP2 HEMK2 HEXA HEXB HGH1 HHATL HIBADH HIBCH HID1 HIF1AN HINT1 HINT2 HINT3 HIP1R HLA-B HLA-DRB1 HLA-G HLCS HMBS HMGCL HMGCLL1 HMGN1 HNMT HOGA1 HOMER1 HOMER2 HOOK1 HP HPCA HPCAL4 HRAS HRG HSCB HSD17B11 HSD17B12 HSD17B4 HSDL2 HSP90B1 HSPA12A HSPA1L HSPA4L HSPG2 HTATIP2 HTT HYI IAH1 IARS2 IBA57 ICA1 ICA1L ICAM1 IDH1 IDH2 IDH3A IDNK IDUA IFI30 IFIT2 IFIT5 IFT27 IGF2R IGFBP7 IGLON5 IGSF21 IMMT IMPA1 INA INPP4A INPP5A INPP5E IQCB1 IQGAP1 IQSEC1 IQSEC3 IRAG1 ISCA2 ISCU ISLR2 ISOC1 ISOC2 IST1 ISYNA1 ITGA2 ITGA6 ITGAM ITGB2 ITM2C ITPA ITPR1 IVD JAKMIP1 JAM2 JMJD7 JPH1 KALRN KANK2 KANK3 KARS1 KATNAL1 KBTBD3 KCNJ9 KCNN3 KCNQ2 KCTD21 KCTD8 KHK KIAA0513 KIAA1549 KIF21B KIF3A KIFBP KYAT1 KYAT3 L2HGDH L3HYPDH LACTB LACTB2 LAMA1 LANCL1 LANCL2 LARS1 LARS2 LBP LCLAT1 LCMT1 LDAH LDHA LDHD LEMD2 LETMD1 LGALS1 LGALS3 LGALS8 LHPP LIAS LIG3 LIME1 LIMK1 LIMS1 LIN7B LIPA LLGL1 LMAN1 LMBRD1 LMBRD2 LMCD1 LMNB1 LMO7 LMOD1 LNPEP LNPK LONP1 LPCAT1 LPCAT2 LPIN1 LRIG1 LRP1B LRP4 LRPAP1 LRPPRC LRRC20 LRRC40 LRRC57 LRRC8A LRRC8C LRRFIP1 LSM6 LSP1 LSS LUZP1 LXN LY6H LYN LYPLAL1 LYRM2 LYRM4 LYRM9 LYSMD1 LYSMD2 LYZ LZTFL1 MACF1 MACROD2 MACROH2A2 MADD MAN2B2 MAN2C1 MANF MAP1S MAP2K1 MAP2K2 MAP4 MAPK10 MAPK3 MAPRE1 MBLAC1 MBLAC2 MCC MCCC1 MCEE MCF2L MCTP1 MCUR1 MDH2 MDP1 ME1 ME2 ME3 MEAK7 MECR MEGF9 MELTF MERTK MESD MFF MFSD11 MFSD6 MGARP MGLL MGMT MGST1 MGST2 MIA2 MIA3 MICAL1 MICAL3 MICU1 MIF MIMS2 MIPEP MISO1 MIX23 MKRN1 MKRN2 MLC1 MLEC MLF1 MLIP MLYCD MMAA MMAB MMS19 MMUT MNDA MOBP MOCS1 MOCS2 MOGS MOXD1 MPI MPP3 MPP7 MPRIP MPZ MPZL1 MRAS MRE11 MRGPRF MRI1 MRM3 MRPL1 MRPL10 MRPL54 MRPL9 MRPS27 MRPS31 MRS2 MSMO1 MSRA MSTO1 MTAP MTCL3 MTERF4 MTHFD1 MTHFR MTMR6 MTPAP MTRF1L MTRR MTSS2 MTX3 MVD MVK MX1 MXRA7 MYDGF MYH10 MYH14 MYH9 MYO1B MYO1D MYO5A MYO6 MYOF MYOM2 MYORG NAAA NADK2 NAGA NAGK NANS NAP1L4 NAPA NAPB NAPRT NARS2 NASP NAXD NAXE NCAM1 NCAN NCEH1 NCK1 NCOA7 NDRG1 NDRG4 NDUFA6 NDUFAF1 NDUFAF2 NDUFAF5 NDUFAF7 NDUFB9 NDUFV3 NECAB1 NECAB2 NEK1 NEK4 NENF NEU3 NFU1 NFXL1 NGEF NHERF2 NHLRC2 NID2 NIF3L1 NINJ2 NIPSNAP1 NIPSNAP2 NIPSNAP3A NIPSNAP3B NIT1 NIT2 NKIRAS1 NLN NLRX1 NME1 NME2 NME7 NMNAT3 NMRAL1 NMRK1 NMT1 NNT NOLC1 NOP56 NOP9 NOPCHAP1 NPEPPS NPM2 NQO1 NQO2 NRCAM NRDC NRIP2 NSF NSUN2 NSUN4 NT5C1A NT5C2 NT5C3A NT5C3B NT5DC2 NT5DC3 NT5E NTM NTPCR NUAK1 NUB1 NUBP2 NUBPL NUDC NUDCD1 NUDCD2 NUDCD3 NUDT12 NUDT14 NUDT16 NUDT19 NUDT2 NUDT3 NUDT5 NUDT6 NUMA1 NUMB NUP210 NUP93 NXN OAS1 ODR4 OGFOD2 OGFR OLA1 OMG OPA1 OPA3 OPALIN OPLAH OSBP2 OSBPL11 OSBPL2 OSBPL8 OSCP1 OSGEP OTUD7A OXNAD1 OXR1 OXSR1 P2RX7 P4HB PACS1 PACSIN2 PACSIN3 PAG1 PAICS PAK1 PALD1 PALM2AKAP2 PANK2 PANK4 PANX1 PAPLN PARL PAWR PBLD PBXIP1 PC PCBD1 PCK2 PCM1 PCMT1 PCNT PCP4 PCP4L1 PCYOX1 PCYOX1L PCYT1A PDCD6IP PDE1A PDE1B PDE1C PDE2A PDE4B PDE4C PDF PDHB PDHX PDIA3 PDIA4 PDK1 PDK2 PDLIM2 PDLIM3 PDLIM4 PDLIM5 PDXK PEAK1 PEBP1 PEF1 PELO PEPD PEX5L PEX6 PFAS PFKL PFKM PFKP PGAM2 PGD PGGT1B PGM1 PGM2 PGM2L1 PGM3 PGP PGS1 PHGDH PHLDA3 PHLDB1 PHYHD1 PHYHIP PI16 PICK1 PIK3CD PIP4K2A PIP4K2C PIP5KL1 PISD PITPNB PITPNC1 PITRM1 PLA2G4C PLCB1 PLCB3 PLCD1 PLCD3 PLCG1 PLCH2 PLCL1 PLCXD3 PLD1 PLD2 PLEC PLEKHA1 PLEKHA2 PLEKHA5 PLEKHA6 PLEKHB1 PLEKHM2 PLGRKT PLIN3 PLIN4 PLPP3 PLPP6 PLS1 PLSCR1 PLSCR4 PLXNA1 PLXNA2 PLXND1 PMM2 PMPCB PMVK PNKD PNMA2 PNMA8B PNP PNPLA7 PNPO PNPT1 POGLUT1 POGLUT3 POMGNT2 PON1 PON2 PON3 POR PPA1 PPA2 PPAT PPFIA2 PPFIA4 PPFIBP1 PPID PPIE PPIF PPIH PPIL1 PPIL3 PPIP5K2 PPM1F PPM1K PPOX PPP1R12C PPP1R14C PPP1R16A PPP2R2A PPP2R5A PPP2R5B PPP2R5C PPP3CC PPTC7 PRDX1 PRDX3 PRDX5 PREP PREX1 PRKAR2A PRKAR2B PRKCA PRKCB PRKCD PRKG1 PRKN PRORP PRTFDC1 PRXL2B PSAT1 PSEN1 PSMB4 PSMB9 PSMD5 PSMD9 PSMF1 PSMG1 PSPH PTER PTGFRN PTGR1 PTGR2 PTGR3 PTK2B PTMS PTPA PTPN1 PTPRN2 PVR PXK PYCR3 PYGB PYGM QDPR QNG1 QPCT QPRT QRSL1 QTMAN RAB15 RAB18 RAB23 RAB24 RAB27B RAB29 RAB37 RAB3B RAB3C RAB3D RAB3GAP2 RAB4B RAB5A RAB5C RAB7A RAB8B RABEP1 RABGGTA RALB RALY RAP1GAP RAPGEF2 RAPH1 RARS1 RASA2 RASAL1 RASGRF1 RASGRP1 RBBP9 RBMXL1 RBP1 RBP7 RCHY1 RCN1 RCN2 RCSD1 RDH11 RDH13 RDX RECQL REEP6 RELCH RELL1 REPS1 RETREG2 RETSAT REXO2 RFK RFT1 RFTN1 RGMA RGS12 RGS14 RGS6 RHOT2 RHPN2 RIC8A RIDA RIGI RIMOC1 RIN1 RINT1 RIOX2 RIPK2 RIT2 RLBP1 RLIG1 RMC1 RMDN1 RMDN2 RMDN3 RMND1 RNASET2 RNF141 RNH1 RNPEP ROBO1 ROCK2 RPA1 RPA2 RPAP1 RPE RPH3A RPL13 RRAS RRAS2 RRM1 RRM2B RSU1 RTCA RTF2 RTN1 RTN4 RUFY1 RUVBL1 RWDD1 RYR2 S100A1 S100A13 S100A4 S100B SAMD4A SAMM50 SARDH SARM1 SARS2 SART3 SAT2 SBF1 SBF2 SCAI SCAMP1 SCAMP5 SCCPDH SCFD1 SCG2 SCGN SCIN SCLY SCN4B SCO2 SCP2 SCRG1 SCRIB SCRN1 SCRN2 SCRN3 SDC4 SDHA SDHAF4 SDR39U1 SEC14L2 SEC14L3 SEC23A SEC23B SEC23IP SEC24C SELENBP1 SEMA4D SENP8 SERAC1 SERGEF SERPINB1 SERPINB8 SERPINB9 SERPINF1 SESTD1 SFXN3 SFXN4 SFXN5 SGIP1 SGTB SH3BGRL2 SH3GL2 SH3PXD2B SHD SHMT1 SHPK SIDT1 SIK3 SIRAL1 SIRPA SIRT3 SIRT5 SKIC2 SLC13A5 SLC14A1 SLC15A2 SLC16A1 SLC16A7 SLC17A6 SLC1A1 SLC1A4 SLC20A2 SLC22A23 SLC24A2 SLC25A12 SLC25A13 SLC25A15 SLC25A19 SLC25A22 SLC25A24 SLC25A27 SLC25A29 SLC25A40 SLC27A2 SLC2A11 SLC2A13 SLC2A5 SLC2A8 SLC30A9 SLC33A1 SLC39A12 SLC39A6 SLC41A3 SLC44A2 SLC4A8 SLC5A6 SLC6A11 SLC6A17 SLC6A7 SLC7A11 SLC7A2 SLC7A5 SLC7A6 SLC7A8 SLK SMCR8 SMG6 SMIM12 SMIM8 SMPD3 SMYD5 SNAP47 SNAP91 SNCG SND1 SNF8 SNPH SNTB1 SNX1 SNX15 SNX19 SNX25 SNX27 SNX30 SNX32 SNX6 SOD2 SOD3 SORBS1 SORBS2 SORBS3 SORCS2 SORD SPAG7 SPARCL1 SPATA20 SPR SPRYD4 SPTB SQOR SRA1 SRGAP3 SRI SRPRB SRR SRSF9 SRXN1 SSBP1 SSH1 SSH2 SSTR2 STAM2 STARD5 STAT6 STAU1 STIM1 STING1 STK10 STK24 STK32C STK39 STMN4 STON2 STUM STX17 STX1A STX2 STX4 STX6 STX7 STXBP5 STXBP6 SUCLG1 SUCLG2 SULT1A1 SULT1A2 SULT4A1 SUMF2 SUN2 SURF1 SUSD2 SUSD5 SV2C SVIP SWAP70 SYN2 SYN3 SYNE1 SYNJ1 SYNJ2 SYNM SYNPO2 SYNPR SYT1 TAGLN3 TAMM41 TANGO2 TAPBPL TARS3 TATDN3 TAX1BP1 TAX1BP3 TBC1D1 TBC1D10A TBC1D13 TBC1D17 TBC1D4 TBC1D5 TBC1D9B TBCA TBCD TCP11L1 TDRD7 TDRKH TECPR1 TECPR2 TENM4 TERF2IP TESC TEX264 TFAM TFB1M TFG TGM2 TGOLN2 THBS4 THEM4 THEMIS THG1L THNSL1 THNSL2 THOP1 THRAP3 THSD7A THTPA THUMPD1 THUMPD3 TIMM13 TIMM21 TIMM44 TIMM50 TIMM9 TIPRL TKT TLN2 TMA16 TMA7 TMCC2 TMED5 TMED8 TMEM120A TMEM120B TMEM132E TMEM160 TMEM163 TMEM230 TMEM245 TMEM25 TMEM33 TMEM43 TMEM51 TMEM65 TMEM70 TMOD3 TMX3 TMX4 TNC TNS3 TOM1 TOM1L2 TOMM34 TOMM70 TOR1A TOR1AIP1 TOR1AIP2 TOR1B TP53I3 TPBG TPD52 TPD52L1 TPD52L2 TPI1 TPMT TPP1 TPP2 TPPP3 TPRG1L TRAF3 TRAP1 TRAPPC4 TRAPPC5 TREX1 TRIM2 TRIM25 TRIM65 TRMT61B TRNT1 TRPM3 TRPV2 TRUB1 TSEN15 TSFM TSLIG3C TSPAN15 TSPAN2 TSPAN8 TSPO TST TSTD1 TTC19 TTC38 TTC5 TTLL12 TTYH3 TUB TUBA8 TXN TXNDC17 TXNDC5 TXNL4A TXNRD1 TYK2 TYMP TYW5 UAP1L1 UBA2 UBAP2 UBASH3B UBE2O UBE3B UBE3C UBQLN4 UBXN2B UCHL3 UFL1 UGGT1 ULK3 UMPS UNC13C UNC45A UPF2 UPF3A UQCC6 UQCR10 UROS USP14 USP15 USP47 USP7 VAC14 VAMP1 VAMP5 VAPB VASN VAT1 VAT1L VCAN VIPAS39 VKORC1 VPS13A VPS13C VPS33B VPS36 VPS4A VTA1 VWA5A VWA5B2 VWA7 VWA8 WARS1 WARS2 WASHC2C WASHC4 WBP2 WDFY1 WDR17 WDR37 WDR41 WDR6 WDR81 WDSUB1 WFS1 WIPF1 WIPF3 WIPI1 WIPI2 WWOX XPNPEP1 XYLB YARS2 YEATS4 YOD1 YWHAH ZC2HC1A ZC3HAV1 ZMPSTE24 ZZEF1
